Paper: PMC9912517 (part 2 of 3)
Gene lists read by software from the paper's tables and supplementary files (Rummagene). Names were converted to human gene symbols, whatever the organism studied; row order is not kept.

Column: 13578_2023_975_MOESM4_ESM.xlsx-N1303K-Supplementary_Data_2_List_of_differentially_expressed_genes_DEGs_in_the_different_16HBE_mutant_cell_lines_p-value_0_05
Genes (1238): AADACL3 AAMDC AASS ABCA10 ABCA3 ABCA7 ABCB8 ABCB9 ABCF2 ABHD15 ABHD17A ABHD4 ABTB3 ACAA2 ACBD7 ACER3 ACO1 ACP6 ACSL5 ACSS2 ADAM32 ADAM9 ADAMTS12 ADAMTS14 ADCK2 ADCY1 ADD2 ADGRA2 ADGRB2 ADGRF4 ADGRG6 ADIPOR1 ADRA1B ADSS2 AFAP1L2 AFG3L2 AGAP2 AGAP3 AGK AGPAT2 AGPAT4 AGPAT5 AHNAK AIF1L AIM2 AK4 AKR1B1 AKT1S1 ALG12 ALG8 ALOX5 ALPK2 ALPL AMOTL1 ANAPC15 ANK3 ANKLE1 ANKLE2 ANKRD1 ANKRD13B ANKRD42 ANKRD49 ANO10 ANOS1 AP1AR AP3M2 AP5B1 APBA2 APCDD1L APOL1 ARAP1 ARAP3 ARB2A ARFGEF3 ARHGAP18 ARHGAP42 ARHGAP45 ARHGDIB ARHGEF17 ARHGEF2 ARHGEF35 ARHGEF37 ARHGEF5 ARID3A ARID3B ARL13B ARL2 ARL4A ARRB1 ARRDC2 ARSI ASAH1 ASAP2 ASH2L ASIC3 ASPHD2 ASRGL1 ATAD5 ATF5 ATG2A ATG2B ATL3 ATP11B ATP11C ATP2B4 ATP2C1 ATP5F1D ATP6V0A4 ATP6V0E2 ATP6V1B2 ATP8B3 ATXN7L2 AUTS2 B4GALT4 B4GAT1 B9D1 BACE1 BAG4 BANF1 BATF2 BAZ2B BCAP31 BCKDHB BEX4 BHLHE41 BIK BIN3 BIRC2 BIRC3 BIRC7 BLACAT1 BMP4 BMP6 BMP8B BNIP3 BNIP3L BRAF BRF2 BRIP1 BRMS1 BSG BST1 BTBD3 BTG3 C11orf68 C17orf58 C19orf25 C1QTNF1 C1QTNF6 C1orf122 C1orf74 C2CD3 C2orf72 C3orf52 C6orf120 C6orf15 CA12 CA2 CACNB4 CACNG6 CAMK1 CAMK1D CAMK2A CAMK2N1 CAMTA1 CAND2 CAPN1 CAPN5 CAPN8 CARMIL2 CASP10 CASP2 CAT CAVIN3 CBX2 CC2D2A CCAR2 CCBE1 CCDC146 CCDC149 CCDC25 CCDC8 CCDC82 CCDC85B CCDC88C CCDC90B CCL3 CCL5 CCN3 CCNE1 CCRL2 CD151 CD40 CD44 CD9 CDC34 CDC42BPG CDCA2 CDCA5 CDH1 CDH2 CDH3 CDK5 CDKN1A CDSN CEACAM1 CELSR1 CEP112 CEP192 CEP295 CEP41 CEP57 CEP76 CERS6 CES4A CFAP20DC CGN CGREF1 CH25H CHCHD10 CHCHD3 CHDH CHEK2 CHMP1B CHMP7 CHN1 CHPF CHPF2 CHST6 CILK1 CIRBP CKB CLCF1 CLDN11 CLDN23 CLDN3 CLDN6 CLDN7 CLN8 CLNS1A CLTCL1 CLTRN CMPK2 CNN2 CNNM1 CNOT4 CNOT7 CNTLN COCH COL15A1 COL1A2 COL22A1 COL27A1 COL4A1 COL4A6 COL5A2 COL6A2 COL9A3 COPG2 CORO6 COX6B2 CPEB2 CPLX1 CPNE7 CPPED1 CPT1A CRABP2 CRACDL CREB3L1 CRTC2 CRYBG3 CRYL1 CSF2 CSPG5 CST6 CTPS2 CTSB CTSC CUL1 CUL7 CUTC CUX1 CWC15 CXCL1 CXCL16 CXorf49B CYB5R1 CYGB CYP26B1 CYP27B1 CYREN CYRIA DAAM2 DAB2 DAB2IP DAPK3 DAZAP1 DBNDD1 DBT DCDC2 DCTN6 DDHD2 DDIT4L DEF6 DENND1A DENND2D DEPP1 DGAT2 DHFR2 DIP2C DIPK2A DLC1 DLGAP4 DLL4 DMTN DMXL1 DNAJA4 DNAJB6 DNAJC22 DNMT3B DNPEP DOCK1 DOCK10 DOCK5 DOK3 DOP1A DPF2 DPM2 DPYD DRC11 DSE DST DTX2 DUSP4 DVL1 DZIP1 E2F2 EED EFEMP2 EFHD2 EHBP1L1 EHF EIF1AD EIF4EBP1 ELOVL2 ELOVL4 ELP3 EMB EML2 EML5 EMP3 EMSY ENDOD1 ENTPD4 ENTREP2 ENTREP3 EPHA1 EPHB6 EPN2 EPOP EPPK1 EPS8 ERC1 ERCC6 ERI1 ERICH1 ERICH5 ERLIN2 ERO1A ERP27 ESCO2 ESYT2 EVA1A EXT2 EXTL3 EZH2 F2R FABP5 FAM167A FAM168A FAM174B FAM174C FAM241A FASTK FBLN1 FBN2 FBRSL1 FBXO2 FBXO25 FCHSD2 FDFT1 FGF2 FHDC1 FHIP2B FHL1 FIBP FLG FLI1 FLNC FLVCR2 FMNL2 FNDC10 FNTA FOXA2 FOXF2 FRMD4A FRMD8 FRRS1L FUT4 FUZ FZD3 GABPB2 GALC GALNT14 GALNT18 GALNT6 GALNT7 GAMT GATA4 GATM GBP4 GBP6 GCOM1 GDPD3 GET1 GFPT2 GGA3 GGT5 GHDC GINS4 GJA5 GJB3 GJB5 GLIPR2 GLRX GMIP GNA15 GNAI1 GNAL GNAO1 GNB4 GNG4 GOLGA7 GOLGA7B GPAT4 GPR153 GPR160 GPR17 GPRC5C GPRIN1 GPSM1 GPSM3 GPX4 GRAMD2A GRAMD2B GRB10 GSDME GSR GSTK1 GSTM3 GTF2E2 GTF3C6 H2BC18 HCAR2 HDX HECTD2 HEG1 HERC5 HES2 HES4 HES7 HGSNAT HHEX HIKESHI HINT3 HIP1 HMBOX1 HMGA2 HOOK3 HOXC12 HR HRH2 HS2ST1 HSD3B1 HSPB8 ICA1 ICAM4 IDE IDH2 IFI16 IFI27 IFI44 IFIH1 IFIT1 IFIT2 IFIT3 IFNL3 IFT46 IGFBP2 IGFBP6 IGHMBP2 IGSF9 IKBKB IL10RA IL11 IL17RB IL17RD IL23A IL27RA IL2RB IL4I1 IL7R IMPA2 IMPACT INAFM2 INTS10 INTS2 INTS4 INTS9 IQCE IRAK2 IRF6 IRX4 ISG15 ISG20 ITGA1 ITGA5 JAG1 JCAD KANK4 KAT5 KAT6A KAZN KBTBD11 KCNC4 KCND1 KCNK1 KCNK5 KCNS3 KCTD11 KCTD12 KCTD9 KIAA0319 KIF13A KIF13B KIF21A KIF26A KIF5A KIFAP3 KIFC2 KLC2 KLHDC10 KLHDC3 KLHDC7B KLHL29 KLHL35 KLK10 KMT5B KRABD3 KRT14 KRT17 KRT19 KRT6A KRT9 L1CAM L1TD1 LAMA5 LAMB1 LAMTOR1 LANCL1 LANCL3 LBH LDAF1 LEPR LEPROT LEPROTL1 LGALSL LGI2 LHX2 LIMCH1 LIMD2 LIMS2 LIN28B LIPT2 LMBR1 LMCD1 LMLN LMX1B LONRF1 LONRF2 LOXL1 LOXL2 LPAR2 LPCAT3 LPCAT4 LPIN2 LRATD2 LRIG1 LRIG3 LRP1 LRP11 LRP12 LRP3 LRRC4 LRRC61 LRRC8C LRRCC1 LSM1 LTA LTBP1 LUC7L2 LXN MACIR MACROD1 MAFK MAGEE1 MAK16 MAL MAML2 MAML3 MAN1A1 MANEA MAP3K5 MAP4K2 MAP7D2 MAP9 MAPK11 MAPRE2 MARCHF8 MARCKSL1 MARCO MARK2 MATK MBD3 MCPH1 MDK ME1 ME3 MED12L MED13 MED16 MED17 MEIOC MEN1 MEOX1 METTL4 MFHAS1 MFN2 MFSD12 MIDEAS MISP MKRN1 MMP14 MNX1 MORF4L1 MPHOSPH9 MPP1 MPP7 MPPE1 MRE11 MRPL11 MRPL48 MRPL49 MRPS33 MRTFA MSI1 MSRA MSRB3 MTCL1 MTMR9 MTO1 MTRR MTSS2 MTUS1 MUC4 MUS81 MX2 MYCL MYL12A MYL12B MYL9 MYLIP MYLK MYO1G MYO5B MYO7B N4BP2 NAA40 NAB2 NADSYN1 NAPG NAPRT NARS2 NAT9 NBPF26 NBPF8 NCAPG2 NCF2 NCKAP5L NCS1 NDC80 NDUFB2 NDUFS7 NEGR1 NES NEU3 NFIA NFIB NFKBIB NFKBID NIBAN1 NICOL1 NID1 NKD2 NKX1-2 NKX2-6 NKX3-1 NLRP7 NMU NOTCH3 NPDC1 NPR1 NRIP3 NSD3 NTN1 NUB1 NUDT22 NUMA1 NXN NXPH2 OAS2 OASL OIP5 OLFM2 ONECUT2 OR2A7 OSBPL6 OSMR OSR1 OTUB1 OTULINL OXTR P2RY2 P2RY6 P3H2 P3H3 P4HA2 PABIR2 PACS1 PADI4 PAK1 PAK3 PAM PANX1 PAQR6 PARP12 PARPBP PAXIP1 PBK PCF11 PCM1 PCNX3 PCSK1N PCSK9 PDE4A PDE4D PDE6A PDE6B PDE9A PDGFA PDIA4 PDK3 PDLIM2 PDS5B PDZD2 PDZD4 PDZD7 PEG10 PHLDA2 PHLDA3 PHTF2 PI3 PICALM PIGA PIK3AP1 PIK3R3 PINX1 PIP4K2A PISD PIWIL4 PKHD1 PKIB PKP4 PLA2G2F PLA2G4D PLA2G4F PLAAT3 PLAC9 PLAT PLAUR PLB1 PLCB3 PLCG2 PLEKHA2 PLOD1 PLOD3 PLPBP PLPP2 PLPP3 PLPP5 PLXNA2 PLXNA4 PMAIP1 PNMA8A PNP PODXL2 POFUT3 POGLUT2 POLA2 POLB POLD3 POLQ POLR2E POLR2H POLR3D POLRMT POMK POMT1 POU2F2 POU4F1 PPARD PPL PPME1 PPP1R14C PPP1R1C PPP1R3B PPP2CB PPP2R2A PPP3CC PPP4R1 PPP4R4 PPP6R3 PRAG1 PRCP PRICKLE3 PRKAG2 PRLR PRR7 PRRT4 PRSS23 PRSS27 PRTFDC1 PSD3 PSG1 PSMG2 PSTPIP2 PTBP2 PTGER2 PTGER4 PTGFRN PTGR1 PTGS2 PTK2B PTPN2 PTPRE PTPRN2 PWWP3A PXMP4 PXYLP1 R3HCC1 R3HDM4 RAB11FIP1 RAB12 RAB15 RAB19 RAB1B RAB2B RAB31 RAB38 RAB39A RAB3D RAB42 RAB6A RAB6B RABGGTA RAD54L2 RAD9A RAET1E RAET1G RAI14 RASAL2 RASD2 RASGEF1A RBPMS2 RCAN1 RDH13 REEP4 REEP6 RELA RFXANK RGMB RGS19 RGS20 RGS7 RHEB RHOB RHOBTB2 RIC3 RIGI RIMS4 RIN1 RIN2 RIN3 RIPOR3 RMND5A RNASEH2C RNF121 RNF126 RNF144A RNF149 RNF169 RNF170 RNF19B RNF44 ROBO4 ROR2 RP1L1 RPS15 RPS3 RPS6KA6 RRAD RSF1 RTKN RTN3 RTN4RL2 RUMY2 RUNX3 RYR1 RYR3 S100P S1PR3 SAC3D1 SALL4 SAMD9 SAR1A SARAF SARM1 SART1 SASH1 SBNO2 SBSN SCD5 SCN8A SCYL1 SDC3 SEC22B SEH1L SEMA3D SEMA4A SEMA4C SEMA7A SEPTIN10 SEPTIN3 SERINC2 SERPINA1 SERPINB2 SERPINE1 SERTAD2 SF3B2 SFRP1 SFXN1 SGTB SH2D4A SH3BGRL3 SH3PXD2A SHISA9 SHISAL1 SIMC1 SIPA1 SIRPA SIRPB1 SIRPB2 SIX1 SLC12A2 SLC12A7 SLC12A8 SLC12A9 SLC16A14 SLC16A2 SLC16A3 SLC1A6 SLC20A2 SLC22A10 SLC25A23 SLC25A29 SLC25A45 SLC27A6 SLC28A3 SLC2A11 SLC2A13 SLC31A2 SLC36A4 SLC37A2 SLC37A3 SLC39A4 SLC39A8 SLC43A3 SLC4A2 SLC4A3 SLC52A1 SLC6A11 SLC6A17 SLC6A8 SLC75A1 SLC7A2 SLC7A8 SLC9A2 SLC9A6 SLIT2 SMAD1 SMC5 SMCHD1 SMCO4 SMIM19 SNX18 SOCS3 SORBS1 SORBS3 SORCS2 SORL1 SOX7 SP8 SPEF2 SPEG SPG11 SPHK1 SPIRE1 SPIRE2 SPNS2 SPOCK1 SPR SPRR2A SQOR SRGAP2C SRGAP3 SRGN SRSF8 SSBP1 SSC4D ST6GAL1 ST6GALNAC5 STARD10 STARD3 STAT6 STC1 STEAP2 STIM1 STING1 STK11 STK39 STMP1 STPG4 STXBP6 SUSD2 SYK SYNE1 SYT7 TACC1 TACSTD2 TAF1D TAF9B TARS3 TBX1 TBX3 TBXA2R TCAF1 TCEA3 TCEAL8 TCF3 TCIM TDRP TELO2 TENM3 TET2 TFPI2 TGFB1 TGFBI TGFBR1 THAP12 THAP5 THEMIS2 TIAM1 TICAM1 TIMP3 TINAGL1 TM2D2 TM6SF1 TM7SF3 TMBIM1 TMCC3 TMEM123 TMEM126A TMEM126B TMEM132A TMEM135 TMEM145 TMEM147 TMEM154 TMEM178B TMEM209 TMEM259 TMEM41A TMEM43 TMEM51 TMEM64 TMEM67 TMEM74B TMEM98 TMUB1 TMX4 TNC TNF TNFRSF10B TNFRSF10C TNFRSF10D TNFRSF12A TNFRSF21 TNFRSF8 TNIP1 TNKS TNXB TOGARAM1 TPCN2 TRABD2A TRAK1 TRIM2 TRIM26 TRIM35 TRIM36 TRIM47 TRIM8 TRIP10 TRMT112 TRMT2A TRPT1 TSHR TSHZ1 TSPAN5 TSPYL5 TSTD3P TTI2 TUBA4A TUBB6 TUSC1 TXNRD2 TYMS UACA UBE2H UBE3C UBN2 UCP2 UFL1 UFSP2 UNKL URGCP USP11 USP6NL UVRAG VAPA VDAC3 VEGFC VEPH1 VGLL2 VPS36 VPS37A VPS51 VSTM5 WDPCP WDR18 WFS1 WIPI1 WLS WNT7B WRN XPO7 XRCC2 YAP1 YES1 YIF1A ZBTB32 ZC3HAV1 ZC3HAV1L ZC3HC1 ZDHHC2 ZFAND2A ZFAND4 ZFP28 ZFP42 ZFPL1 ZFYVE27 ZFYVE9 ZIK1 ZMYND11 ZNF100 ZNF107 ZNF114 ZNF134 ZNF212 ZNF229 ZNF256 ZNF282 ZNF334 ZNF347 ZNF395 ZNF417 ZNF418 ZNF433 ZNF44 ZNF461 ZNF470 ZNF568 ZNF577 ZNF614 ZNF677 ZNF680 ZNF69 ZNF703 ZNF714 ZNF732 ZNF746 ZNF772 ZNF786 ZNF813 ZNF829 ZNFX1 ZNHIT2 ZNRD2 ZYX

Column: 13578_2023_975_MOESM4_ESM.xlsx-N1303K-Unnamed_1
Genes (1239): AADACL3 AAMDC AASS ABCA10 ABCA3 ABCA7 ABCB8 ABCB9 ABCF2 ABHD15 ABHD17A ABHD4 ABTB3 ACAA2 ACBD7 ACER3 ACO1 ACP6 ACSL5 ACSS2 ADAM32 ADAM9 ADAMTS12 ADAMTS14 ADCK2 ADCY1 ADD2 ADGRA2 ADGRB2 ADGRF4 ADGRG6 ADIPOR1 ADRA1B ADSS2 AFAP1L2 AFG3L2 AGAP2 AGAP3 AGK AGPAT2 AGPAT4 AGPAT5 AHNAK AIF1L AIM2 AK4 AKR1B1 AKT1S1 ALG12 ALG8 ALOX5 ALPK2 ALPL AMOTL1 ANAPC15 ANK3 ANKLE1 ANKLE2 ANKRD1 ANKRD13B ANKRD42 ANKRD49 ANO10 ANOS1 AP1AR AP3M2 AP5B1 APBA2 APCDD1L APOL1 ARAP1 ARAP3 ARB2A ARFGEF3 ARHGAP18 ARHGAP42 ARHGAP45 ARHGDIB ARHGEF17 ARHGEF2 ARHGEF35 ARHGEF37 ARHGEF5 ARID3A ARID3B ARL13B ARL2 ARL4A ARRB1 ARRDC2 ARSI ASAH1 ASAP2 ASH2L ASIC3 ASPHD2 ASRGL1 ATAD5 ATF5 ATG2A ATG2B ATL3 ATP11B ATP11C ATP2B4 ATP2C1 ATP5F1D ATP6V0A4 ATP6V0E2 ATP6V1B2 ATP8B3 ATXN7L2 AUTS2 B4GALT4 B4GAT1 B9D1 BACE1 BAG4 BANF1 BATF2 BAZ2B BCAP31 BCKDHB BEX4 BHLHE41 BIK BIN3 BIRC2 BIRC3 BIRC7 BMP4 BMP6 BMP8B BNIP3 BNIP3L BRAF BRF2 BRIP1 BRMS1 BSG BST1 BTBD3 BTG3 C11orf68 C17orf58 C19orf25 C1QTNF1 C1QTNF6 C1orf122 C1orf74 C2CD3 C2orf72 C3orf52 C6orf120 C6orf15 CA12 CA2 CACNB4 CACNG6 CAMK1 CAMK1D CAMK2A CAMK2N1 CAMTA1 CAND2 CAPN1 CAPN5 CAPN8 CARMIL2 CASP10 CASP2 CAT CAVIN3 CBX2 CC2D2A CCAR2 CCBE1 CCDC146 CCDC149 CCDC25 CCDC8 CCDC82 CCDC85B CCDC88C CCDC90B CCL3 CCL5 CCN3 CCNE1 CCRL2 CD151 CD40 CD44 CD9 CDC34 CDC42BPG CDCA2 CDCA5 CDH1 CDH2 CDH3 CDK5 CDKN1A CDSN CEACAM1 CELSR1 CEP112 CEP192 CEP295 CEP41 CEP57 CEP76 CERS6 CES4A CFAP20DC CGN CGREF1 CH25H CHCHD10 CHCHD3 CHDH CHEK2 CHMP1B CHMP7 CHN1 CHPF CHPF2 CHST6 CILK1 CIRBP CKB CLCF1 CLDN11 CLDN23 CLDN3 CLDN6 CLDN7 CLN8 CLNS1A CLTCL1 CLTRN CMPK2 CNN2 CNNM1 CNOT4 CNOT7 CNTLN COCH COL15A1 COL1A2 COL22A1 COL27A1 COL4A1 COL4A6 COL5A2 COL6A2 COL9A3 COPG2 CORO6 COX6B2 CPEB2 CPLX1 CPNE7 CPPED1 CPT1A CRABP2 CRACDL CREB3L1 CRTC2 CRYBG3 CRYL1 CSF2 CSPG5 CST6 CTAGE4 CTPS2 CTSB CTSC CUL1 CUL7 CUTC CUX1 CWC15 CXCL1 CXCL16 CXorf49B CYB5R1 CYGB CYP26B1 CYP27B1 CYREN CYRIA DAAM2 DAB2 DAB2IP DAPK3 DAZAP1 DBNDD1 DBT DCDC2 DCTN6 DDHD2 DDIT4L DEF6 DENND1A DENND2D DEPP1 DGAT2 DHFR2 DIP2C DIPK2A DLC1 DLGAP4 DLL4 DMTN DMXL1 DNAJA4 DNAJB6 DNAJC22 DNMT3B DNPEP DOCK1 DOCK10 DOCK5 DOK3 DOP1A DPF2 DPM2 DPYD DRC11 DSE DST DTX2 DUSP4 DVL1 DZIP1 E2F2 EED EFEMP2 EFHD2 EHBP1L1 EHF EIF1AD EIF4EBP1 ELOVL2 ELOVL4 ELP3 EMB EML2 EML5 EMP3 EMSY ENDOD1 ENTPD4 ENTREP2 ENTREP3 EPHA1 EPHB6 EPN2 EPOP EPPK1 EPS8 ERC1 ERCC6 ERI1 ERICH1 ERICH5 ERLIN2 ERO1A ERP27 ESCO2 ESYT2 EVA1A EXT2 EXTL3 EZH2 F2R FABP5 FAM167A FAM168A FAM174B FAM174C FAM241A FASTK FBLN1 FBN2 FBRSL1 FBXO2 FBXO25 FCHSD2 FDFT1 FGF2 FHDC1 FHIP2B FHL1 FIBP FLG FLI1 FLNC FLVCR2 FMNL2 FNDC10 FNTA FOXA2 FOXF2 FRMD4A FRMD8 FRRS1L FUT4 FUZ FZD3 GABPB2 GALC GALNT14 GALNT18 GALNT6 GALNT7 GAMT GATA4 GATM GBP4 GBP6 GCOM1 GDPD3 GET1 GFPT2 GGA3 GGT5 GHDC GINS4 GJA5 GJB3 GJB5 GLIPR2 GLRX GMIP GNA15 GNAI1 GNAL GNAO1 GNB4 GNG4 GOLGA7 GOLGA7B GPAT4 GPR153 GPR160 GPR17 GPRC5C GPRIN1 GPSM1 GPSM3 GPX4 GRAMD2A GRAMD2B GRB10 GSDME GSR GSTK1 GSTM3 GTF2E2 GTF3C6 H2BC18 HCAR2 HDX HECTD2 HEG1 HERC5 HES2 HES4 HES7 HGSNAT HHEX HIKESHI HINT3 HIP1 HMBOX1 HMGA2 HOOK3 HOXC12 HR HRH2 HS2ST1 HSD3B1 HSPB8 ICA1 ICAM4 IDE IDH2 IFI16 IFI27 IFI44 IFIH1 IFIT1 IFIT2 IFIT3 IFNL3 IFT46 IGFBP2 IGFBP6 IGHMBP2 IGSF9 IKBKB IL10RA IL11 IL17RB IL17RD IL23A IL27RA IL2RB IL4I1 IL7R IMPA2 IMPACT INAFM2 INTS10 INTS2 INTS4 INTS9 IQCE IRAK2 IRF6 IRX4 ISG15 ISG20 ITGA1 ITGA5 JAG1 JCAD KANK4 KAT5 KAT6A KAZN KBTBD11 KCNC4 KCND1 KCNK1 KCNK5 KCNS3 KCTD11 KCTD12 KCTD9 KIAA0319 KIF13A KIF13B KIF21A KIF26A KIF5A KIFAP3 KIFC2 KLC2 KLHDC10 KLHDC3 KLHDC7B KLHL29 KLHL35 KLK10 KMT5B KRABD3 KRT14 KRT17 KRT19 KRT6A KRT9 L1CAM L1TD1 LAMA5 LAMB1 LAMTOR1 LANCL1 LANCL3 LBH LDAF1 LEPR LEPROT LEPROTL1 LGALSL LGI2 LHX2 LIMCH1 LIMD2 LIMS2 LIN28B LIPT2 LMBR1 LMCD1 LMLN LMX1B LONRF1 LONRF2 LOXL1 LOXL2 LPAR2 LPCAT3 LPCAT4 LPIN2 LRATD2 LRIG1 LRIG3 LRP1 LRP11 LRP12 LRP3 LRRC4 LRRC61 LRRC8C LRRCC1 LSM1 LTA LTBP1 LUC7L2 LXN MACIR MACROD1 MAFK MAGEE1 MAK16 MAL MAML2 MAML3 MAN1A1 MANEA MAP3K5 MAP4K2 MAP7D2 MAP9 MAPK11 MAPRE2 MARCHF8 MARCKSL1 MARCO MARK2 MATK MBD3 MCPH1 MDK ME1 ME3 MED12L MED13 MED16 MED17 MEIOC MEN1 MEOX1 METTL4 MFHAS1 MFN2 MFSD12 MIDEAS MISP MKRN1 MMP14 MNX1 MORF4L1 MPHOSPH9 MPP1 MPP7 MPPE1 MRE11 MRPL11 MRPL48 MRPL49 MRPS33 MRTFA MSI1 MSRA MSRB3 MTCL1 MTMR9 MTO1 MTRR MTSS2 MTUS1 MUC4 MUS81 MX2 MYCL MYL12A MYL12B MYL9 MYLIP MYLK MYO1G MYO5B MYO7B N4BP2 NAA40 NAB2 NADSYN1 NAPG NAPRT NARS2 NAT9 NBPF26 NBPF8 NCAPG2 NCF2 NCKAP5L NCS1 NDC80 NDUFB2 NDUFS7 NEGR1 NES NEU3 NFIA NFIB NFKBIB NFKBID NIBAN1 NICOL1 NID1 NKD2 NKX1-2 NKX2-6 NKX3-1 NLRP7 NMU NOTCH3 NPDC1 NPR1 NRIP3 NSD3 NTN1 NUB1 NUDT22 NUMA1 NXN NXPH2 OAS2 OASL OIP5 OLFM2 ONECUT2 OR2A7 OSBPL6 OSMR OSR1 OTUB1 OTULINL OXTR P2RY2 P2RY6 P3H2 P3H3 P4HA2 PABIR2 PACS1 PADI4 PAK1 PAK3 PAM PANX1 PAQR6 PARP12 PARPBP PAXIP1 PBK PCF11 PCM1 PCNX3 PCSK1N PCSK9 PDE4A PDE4D PDE6A PDE6B PDE9A PDGFA PDIA4 PDK3 PDLIM2 PDS5B PDZD2 PDZD4 PDZD7 PEG10 PHLDA2 PHLDA3 PHTF2 PI3 PICALM PIGA PIK3AP1 PIK3R3 PINX1 PIP4K2A PISD PIWIL4 PKHD1 PKIB PKP4 PLA2G2F PLA2G4D PLA2G4F PLAAT3 PLAC9 PLAT PLAUR PLB1 PLCB3 PLCG2 PLEKHA2 PLOD1 PLOD3 PLPBP PLPP2 PLPP3 PLPP5 PLXNA2 PLXNA4 PMAIP1 PNMA8A PNP PODXL2 POFUT3 POGLUT2 POLA2 POLB POLD3 POLQ POLR2E POLR2H POLR3D POLRMT POMK POMT1 POU2F2 POU4F1 PPARD PPL PPME1 PPP1R14C PPP1R1C PPP1R3B PPP2CB PPP2R2A PPP3CC PPP4R1 PPP4R4 PPP6R3 PRAG1 PRCP PRICKLE3 PRKAG2 PRLR PRR7 PRRT4 PRSS23 PRSS27 PRTFDC1 PSD3 PSG1 PSMG2 PSTPIP2 PTBP2 PTGER2 PTGER4 PTGFRN PTGR1 PTGS2 PTK2B PTPN2 PTPRE PTPRN2 PWWP3A PXMP4 PXYLP1 R3HCC1 R3HDM4 RAB11FIP1 RAB12 RAB15 RAB19 RAB1B RAB2B RAB31 RAB38 RAB39A RAB3D RAB42 RAB6A RAB6B RABGGTA RAD54L2 RAD9A RAET1E RAET1G RAI14 RASAL2 RASD2 RASGEF1A RBPMS2 RCAN1 RDH13 REEP4 REEP6 RELA RFLNA RFXANK RGMB RGS19 RGS20 RGS7 RHEB RHOB RHOBTB2 RIC3 RIGI RIMS4 RIN1 RIN2 RIN3 RIPOR3 RMND5A RNASEH2C RNF121 RNF126 RNF144A RNF149 RNF169 RNF170 RNF19B RNF44 ROBO4 ROR2 RP1L1 RPS15 RPS3 RPS6KA6 RRAD RSF1 RTKN RTN3 RTN4RL2 RUMY2 RUNX3 RYR1 RYR3 S100P S1PR3 SAC3D1 SALL4 SAMD9 SAR1A SARAF SARM1 SART1 SASH1 SBNO2 SBSN SCD5 SCN8A SCYL1 SDC3 SEC22B SEH1L SEMA3D SEMA4A SEMA4C SEMA7A SEPTIN10 SEPTIN3 SERINC2 SERPINA1 SERPINB2 SERPINE1 SERTAD2 SF3B2 SFRP1 SFXN1 SGTB SH2D4A SH3BGRL3 SH3PXD2A SHISA9 SHISAL1 SIMC1 SIPA1 SIRPA SIRPB1 SIRPB2 SIX1 SLC12A2 SLC12A7 SLC12A8 SLC12A9 SLC16A14 SLC16A2 SLC16A3 SLC1A6 SLC20A2 SLC22A10 SLC25A23 SLC25A29 SLC25A45 SLC27A6 SLC28A3 SLC2A11 SLC2A13 SLC31A2 SLC36A4 SLC37A2 SLC37A3 SLC39A4 SLC39A8 SLC43A3 SLC4A2 SLC4A3 SLC52A1 SLC6A11 SLC6A17 SLC6A8 SLC75A1 SLC7A2 SLC7A8 SLC9A2 SLC9A6 SLIT2 SMAD1 SMC5 SMCHD1 SMCO4 SMIM19 SNX18 SOCS3 SORBS1 SORBS3 SORCS2 SORL1 SOX7 SP8 SPEF2 SPEG SPG11 SPHK1 SPIRE1 SPIRE2 SPNS2 SPOCK1 SPR SPRR2A SQOR SRGAP2C SRGAP3 SRGN SRSF8 SSBP1 SSC4D ST6GAL1 ST6GALNAC5 STARD10 STARD3 STAT6 STC1 STEAP2 STIM1 STING1 STK11 STK39 STMP1 STPG4 STXBP6 SUSD2 SYK SYNE1 SYT7 TACC1 TACSTD2 TAF1D TAF9B TARS3 TBX1 TBX3 TBXA2R TCAF1 TCEA3 TCEAL8 TCF3 TCIM TDRP TELO2 TENM3 TET2 TFPI2 TGFB1 TGFBI TGFBR1 THAP12 THAP5 THEMIS2 TIAM1 TICAM1 TIMP3 TINAGL1 TM2D2 TM6SF1 TM7SF3 TMBIM1 TMCC3 TMEM123 TMEM126A TMEM126B TMEM132A TMEM135 TMEM145 TMEM147 TMEM154 TMEM178B TMEM209 TMEM259 TMEM41A TMEM43 TMEM51 TMEM64 TMEM67 TMEM74B TMEM98 TMUB1 TMX4 TNC TNF TNFRSF10B TNFRSF10C TNFRSF10D TNFRSF12A TNFRSF21 TNFRSF8 TNIP1 TNKS TNXB TOGARAM1 TPCN2 TRABD2A TRAK1 TRIM2 TRIM26 TRIM35 TRIM36 TRIM47 TRIM8 TRIP10 TRMT112 TRMT2A TRPT1 TSHR TSHZ1 TSPAN5 TSPYL5 TSTD3P TTI2 TUBA4A TUBB6 TUSC1 TXNRD2 TYMS UACA UBE2H UBE3C UBN2 UCP2 UFL1 UFSP2 UNKL URGCP USP11 USP6NL UVRAG VAPA VDAC3 VEGFC VEPH1 VGLL2 VPS36 VPS37A VPS51 VSTM5 WDPCP WDR18 WFS1 WIPI1 WLS WNT7B WRN XPO7 XRCC2 YAP1 YES1 YIF1A ZBTB32 ZC3HAV1 ZC3HAV1L ZC3HC1 ZDHHC2 ZFAND2A ZFAND4 ZFP28 ZFP42 ZFPL1 ZFYVE27 ZFYVE9 ZIK1 ZMYND11 ZNF100 ZNF107 ZNF114 ZNF134 ZNF212 ZNF229 ZNF256 ZNF282 ZNF334 ZNF347 ZNF395 ZNF417 ZNF418 ZNF433 ZNF44 ZNF461 ZNF470 ZNF568 ZNF577 ZNF614 ZNF677 ZNF680 ZNF69 ZNF703 ZNF714 ZNF732 ZNF746 ZNF772 ZNF786 ZNF813 ZNF829 ZNFX1 ZNHIT2 ZNRD2 ZYX

Column: 13578_2023_975_MOESM4_ESM.xlsx-G551D-Supplementary_Data_2_List_of_differentially_expressed_genes_DEGs_in_the_different_16HBE_mutant_cell_lines_p-value_0_05
Genes (473): A4GALT ABCA12 ABCA7 ABCC4 ABHD17A ABTB3 ACO1 ADA ADAMTS15 ADAMTS9 ADAMTSL3 ADAMTSL5 ADGRF1 ADGRF4 ADGRL1 ADRA1B AGTPBP1 AIM2 AKT3 ALDH3A2 ALG13 ALOX5 ALOX5AP ALPK2 AMOT ANKMY1 ANKRD1 ANKRD33B ANPEP ANTXR1 AP5B1 APOBEC3G ARHGAP18 ARHGAP45 ARHGEF26 ARID3A ARK2C ARL11 ATG2A ATL3 ATP2B4 ATP5F1D ATP8A2 B3GALNT1 BANF1 BASP1 BATF2 BEX4 BMP4 BSG C11orf68 C19orf25 C21orf91 C3 C5orf63 C6orf15 CA13 CACNB4 CAPN1 CARMIL2 CASP10 CBLC CBX2 CCBE1 CCDC68 CCDC8 CCDC80 CCDC88A CCDC9B CCN3 CCND2 CCNJL CCRL2 CDC34 CDCA5 CDH1 CDSN CELSR3 CEP112 CEP126 CERS6 CFL1 CH25H CHEK2 CHN1 CIBAR1 CLDN11 CLIC5 CLSTN3 CLTRN CMKLR2 CMPK2 CNKSR2 CNN2 CNNM1 CNTLN COBL COL1A1 COL22A1 COL4A1 COL4A2 COL4A5 COL4A6 COL6A2 COL9A3 CPE CPED1 CPT1C CRABP2 CRACDL CREB3L1 CSPG4 CST6 CXCL1 CXCL5 CYB5R1 CYGB CYP26B1 CYP27A1 DAB2 DACT2 DAZAP1 DCDC2 DDX60 DENND1A DIP2C DNAH17 DNAJA4 DNAJC6 DNASE1L1 DPF2 DPY19L2 DRC11 DSCAM DTX2 EDARADD EFEMP2 EHBP1L1 EHF EIF1AD ELOVL4 EML5 ENOX2 ENTREP2 EPHB6 EPOP EXT1 F2R F2RL1 FAM174C FARP1 FBN2 FBXO2 FHL1 FIBP FMN1 FOXL2 FRAS1 FRMD8 FUT2 FZD4 GALNT5 GCNT1 GDNF GDPD3 GFER GIPC2 GJA3 GJB2 GJB5 GLCCI1 GNG4 GPR137B GPR153 GPSM1 GPSM3 GPX3 GRB10 GSDMC GSPT2 GSTM3 GSTM4 GULP1 HACL1 HCAR2 HDX HERC5 HOMER1 HRH2 HSPB8 HYI ICA1 ID2 IFI16 IFI44 IFI6 IFIH1 IFIT1 IFIT2 IFIT3 IGFBP6 IL1RAP IL1RN IL7R INAFM2 INTS2 IQSEC2 IRS1 ISG15 ISG20 ISYNA1 JMJD8 KANK1 KAT5 KCNN3 KCNS1 KDR KIF16B KISS1 KITLG KLC2 KLF7 KLHL5 KREMEN2 KRT14 KRT16 KRT17 KRT80 KSR2 LAYN LCTL LEPROT LGALS9C LIPG LMO7 LRATD1 LRBA LRFN1 LRFN4 LRIG3 LRRCC1 LRRN4 LXN LY6G6C LYPD3 MALL MAML2 MAP2 MAP3K11 MAP4K2 MAP7D2 MAP9 MARK2 MATK MCRIP2 MED16 MEN1 MIER2 MISP MMP14 MMP17 MMP2 MPIG6B MRI1 MRPL49 MTMR10 MUC4 MUS81 MYCN MYEF2 MYL9 MYO5B MYO7A NAA40 NAGS NCF2 NDUFB10 NDUFS7 NECTIN1 NEO1 NFIA NHERF2 NIBAN1 NKX2-5 NLRP7 NMU NOXO1 NRP1 NTHL1 NUDT22 OAS2 OASL ONECUT2 OSBP2 OSCAR OTUB1 PACS1 PAK3 PAM PAQR5 PARP3 PARP8 PCDHGA2 PCNX3 PDE6B PDP1 PEAR1 PKIG PLA2G4D PLA2G4E PLAAT3 PLAC9 PLCB3 PLCL2 PLEKHG4 PLEKHG4B PLPP2 PLS3 PLXNA2 PNMA8A PODXL2 POLA2 POLR2E POLRMT POPDC1 PPP1R14B PPP1R1C PRLR PSG5 PTGER2 PTGER4 PTGS2 PWWP3A PXYLP1 R3HDM4 RAB15 RAB38 RAB6B RAET1E RAET1G RAET1L RAI14 RAMP1 RAP1GAP2 RAPGEF3 RASGEF1A RASSF4 RELA REXO1 RGS19 RGS20 RHOT2 RIC3 RIGI RIN2 RIPK3 RIPOR3 RNF126 RNF144A RNF212 ROR2 RPS15 RPS2 RPS6KA6 RSAD2 S100A7 SAC3D1 SACK1E SAMD9 SAR1A SARM1 SART1 SAV1 SBNO2 SBSN SCN8A SCYL1 SDC3 SERPINF2 SESTD1 SF3B2 SFRP1 SIX1 SLC16A7 SLC22A10 SLC27A6 SLC2A13 SLC31A2 SLC35G2 SLCO3A1 SMUG1 SNX25 SOCS2 SORCS2 SPINDOC SPIRE1 SPNS2 SPNS3 SPOCK1 SPRR1B SPRY1 SPTLC3 SSC4D ST6GALNAC5 STEAP2 STK11 STUB1 SULF2 SULT2B1 SUSD2 SYK SYT16 TBL3 TBX3 TCEAL8 TCF3 TCF7L1 TCN2 TEC TFPI2 THEMIS2 TMC6 TMEM139 TMEM200C TMEM229B TMEM259 TMEM79 TMPRSS4 TMX4 TNF TNFRSF11B TNRC6C TOB1 TRIM29 TRIM58 TRPT1 TSC2 TSPAN5 TSPYL5 TUSC3 ULBP3 UTRN VAV1 VEPH1 VGLL1 VGLL2 VLDLR VPS51 WDFY3 WDR18 WDR24 WLS WNT9A XAF1 ZC3HAV1 ZFP28 ZFP42 ZFPL1 ZIK1 ZNF100 ZNF347 ZNF470 ZNF518B ZNF677 ZNF680 ZNF681 ZNF69 ZNF701 ZNF704 ZNF726 ZNF732 ZNF888 ZNRD2

Column: 13578_2023_975_MOESM4_ESM.xlsx-G551D-Unnamed_1
Genes (474): A4GALT ABCA12 ABCA7 ABCC4 ABHD17A ABTB3 ACO1 ADA ADAMTS15 ADAMTS9 ADAMTSL3 ADAMTSL5 ADGRF1 ADGRF4 ADGRL1 ADRA1B AGTPBP1 AIM2 AKT3 ALDH3A2 ALG13 ALOX5 ALOX5AP ALPK2 AMOT ANKMY1 ANKRD1 ANKRD33B ANPEP ANTXR1 AP5B1 APOBEC3G ARHGAP18 ARHGAP45 ARHGEF26 ARID3A ARK2C ARL11 ATG2A ATL3 ATP2B4 ATP5F1D ATP8A2 B3GALNT1 BANF1 BASP1 BATF2 BEX4 BMP4 BSG C11orf68 C19orf25 C21orf91 C3 C5orf63 C6orf15 CA13 CACNB4 CAPN1 CARMIL2 CASP10 CBLC CBX2 CCBE1 CCDC68 CCDC8 CCDC80 CCDC88A CCDC9B CCN3 CCND2 CCNJL CCRL2 CDC34 CDCA5 CDH1 CDSN CELSR3 CEP112 CEP126 CERS6 CFL1 CH25H CHEK2 CHN1 CIBAR1 CLDN11 CLIC5 CLSTN3 CLTRN CMKLR2 CMPK2 CNKSR2 CNN2 CNNM1 CNTLN COBL COL1A1 COL22A1 COL4A1 COL4A2 COL4A5 COL4A6 COL6A2 COL9A3 CPE CPED1 CPT1C CRABP2 CRACDL CREB3L1 CSPG4 CST6 CXCL1 CXCL5 CYB5R1 CYGB CYP26B1 CYP27A1 DAB2 DACT2 DAZAP1 DCDC2 DDX60 DENND1A DIP2C DNAH17 DNAJA4 DNAJC6 DNASE1L1 DPF2 DPY19L2 DRC11 DSCAM DTX2 EDARADD EFEMP2 EHBP1L1 EHF EIF1AD ELOVL4 EML5 ENOX2 ENTREP2 EPHB6 EPOP EXT1 F2R F2RL1 FAM174C FARP1 FBN2 FBXO2 FHL1 FIBP FMN1 FOXL2 FRAS1 FRMD8 FUT2 FZD4 GALNT5 GCNT1 GDNF GDPD3 GFER GIPC2 GJA3 GJB2 GJB5 GLCCI1 GNG4 GPR137B GPR153 GPSM1 GPSM3 GPX3 GRB10 GSDMC GSPT2 GSTM3 GSTM4 GULP1 HACL1 HCAR2 HDX HERC5 HOMER1 HRH2 HSPB8 HYI ICA1 ID2 IFI16 IFI44 IFI6 IFIH1 IFIT1 IFIT2 IFIT3 IGFBP6 IL1RAP IL1RN IL7R INAFM2 INTS2 IQSEC2 IRS1 ISG15 ISG20 ISYNA1 JMJD8 KANK1 KAT5 KCNN3 KCNS1 KDR KIF16B KISS1 KITLG KLC2 KLF7 KLHL5 KREMEN2 KRT14 KRT16 KRT17 KRT80 KSR2 LAYN LCTL LEPROT LGALS9C LIPG LMO7 LRATD1 LRBA LRFN1 LRFN4 LRIG3 LRRCC1 LRRN4 LXN LY6G6C LYPD3 MALL MAML2 MAP2 MAP3K11 MAP4K2 MAP7D2 MAP9 MARK2 MATK MCRIP2 MED16 MEN1 MIER2 MISP MMP14 MMP17 MMP2 MPIG6B MRI1 MRPL49 MTMR10 MUC4 MUS81 MYCN MYEF2 MYL9 MYO5B MYO7A NAA40 NAGS NCF2 NDUFB10 NDUFS7 NECTIN1 NEO1 NFIA NHERF2 NIBAN1 NKX2-5 NLRP7 NMU NOXO1 NRP1 NTHL1 NUDT22 OAS2 OASL ONECUT2 OSBP2 OSCAR OTUB1 PACS1 PAK3 PAK6 PAM PAQR5 PARP3 PARP8 PCDHGA2 PCNX3 PDE6B PDP1 PEAR1 PKIG PLA2G4D PLA2G4E PLAAT3 PLAC9 PLCB3 PLCL2 PLEKHG4 PLEKHG4B PLPP2 PLS3 PLXNA2 PNMA8A PODXL2 POLA2 POLR2E POLRMT POPDC1 PPP1R14B PPP1R1C PRLR PSG5 PTGER2 PTGER4 PTGS2 PWWP3A PXYLP1 R3HDM4 RAB15 RAB38 RAB6B RAET1E RAET1G RAET1L RAI14 RAMP1 RAP1GAP2 RAPGEF3 RASGEF1A RASSF4 RELA REXO1 RGS19 RGS20 RHOT2 RIC3 RIGI RIN2 RIPK3 RIPOR3 RNF126 RNF144A RNF212 ROR2 RPS15 RPS2 RPS6KA6 RSAD2 S100A7 SAC3D1 SACK1E SAMD9 SAR1A SARM1 SART1 SAV1 SBNO2 SBSN SCN8A SCYL1 SDC3 SERPINF2 SESTD1 SF3B2 SFRP1 SIX1 SLC16A7 SLC22A10 SLC27A6 SLC2A13 SLC31A2 SLC35G2 SLCO3A1 SMUG1 SNX25 SOCS2 SORCS2 SPINDOC SPIRE1 SPNS2 SPNS3 SPOCK1 SPRR1B SPRY1 SPTLC3 SSC4D ST6GALNAC5 STEAP2 STK11 STUB1 SULF2 SULT2B1 SUSD2 SYK SYT16 TBL3 TBX3 TCEAL8 TCF3 TCF7L1 TCN2 TEC TFPI2 THEMIS2 TMC6 TMEM139 TMEM200C TMEM229B TMEM259 TMEM79 TMPRSS4 TMX4 TNF TNFRSF11B TNRC6C TOB1 TRIM29 TRIM58 TRPT1 TSC2 TSPAN5 TSPYL5 TUSC3 ULBP3 UTRN VAV1 VEPH1 VGLL1 VGLL2 VLDLR VPS51 WDFY3 WDR18 WDR24 WLS WNT9A XAF1 ZC3HAV1 ZFP28 ZFP42 ZFPL1 ZIK1 ZNF100 ZNF347 ZNF470 ZNF518B ZNF677 ZNF680 ZNF681 ZNF69 ZNF701 ZNF704 ZNF726 ZNF732 ZNF888 ZNRD2
